Gene lists read by software from the paper's tables and supplementary files (Rummagene). Names were converted to human gene symbols, whatever the organism studied; row order is not kept.

Genes (10): AMY2A, CLPS, CPA1, CPB1, DHCR24, GABARAP, GP2, P2RY4, PNLIP, S100A12
Column: Table_5.docx-0-Gene_name_ID
Caption: were chosen as the optimal biomarkers in the RCC-based TEP model (Figure E and **Supplementary Table 5**)  Click here for additional data file

Genes (8): AGR2, ANKRD63, BDNF, CELA3B, CTRB1, LRFN2, REG1A, UGT2B28
Column: Table_5.docx-0-Gene_name_ID_2
Caption: were chosen as the optimal biomarkers in the RCC-based TEP model (Figure E and **Supplementary Table 5**)  Click here for additional data file

Paper: PMC8936192
